Source: Rummagene, which extracts columns of genes from supplementary tables. Genes are given as human symbols even where the study used another organism, and not in the table's order.

Genes (444): CYP2W1, CALD1, PDE1C, SPON2, CA9, HSPB3, GRIK4, ABCA4, SOX11, IGF2BP3, MAML3, FBN2, BNC1, CTSK, SLC15A4, PLXNA2, RNASE1, FOSB, IQGAP2, PCSK2, PKP1, ADAMTSL4, RHO, PRLR, AGRN, CCDC136, SLC15A2, MT1G, WNT5A, PTPRB, PEG3, COL20A1, STC1, TECTB, DUSP6, TPM2, AIFM3, CACNG4, MFAP3L, INTS6, RORC, IGF2BP1, CENPF, CPVL, CLDN10, PI16, LSAMP, BMF, PODXL2, ABI3BP, PLXNC1, SLC6A13, FABP3, SLCO1B3, CPA4, CCND2, TRIM5, CNDP1, PCDHGA2, FARP1, SPON1, LAMA2, SYTL3, OGN, ITGB8, DMGDH, FRAS1, COL4A1, MT1X, HHATL, SLC39A12, ZFTA, LGALS9, BICDL1, SLC16A4, VASN, GALNT11, F13A1, LGI1, IFITM10, LTBP2, KLF9, CTTNBP2, SLC6A12, MARCKS, WFDC1, CYP4V2, ISLR, TSPAN11, APCDD1, SLC4A10, H1-5, ARPC1B, SLC23A2, ZNF385A, FNDC5, SLC38A1, CTSD, HK2, HHIPL1, EPHA3, CDHR5, GPX3, BMP6, SPARCL1, COL1A2, AQP1, SLC22A8, PRPH2, CNGB3, DYNC1I1, AMIGO1, EHD2, COL4A2, SEMA3D, MYH14, EDN3, CALCOCO2, SV2B, A2M, EDNRB, FHIT, FLT1, THBS4, TRPC4, MT1E, HLA-DRB1, LRRC7, FZD2, BCL9L, VILL, MYRIP, ROM1, PCDH17, SLC16A6, CYS1, S100B, RASL12, KCNJ5, ZNF804A, SH3TC2, ACSL6, ADAMTSL1, ENPP2, ANKH, SEMA4A, CLEC3B, RGS1, WIF1, SMOC2, PLA1A, HLF, SELENOP, TXNIP, NDRG1, BCO1, CP, RBP3, PADI2, SLC26A4, PKHD1, KRT19, COL5A1, PLEKHB1, CES1, CRISPLD1, OMG, C1QB, PHLDA1, CPN2, SLC16A8, BHMT2, KLF5, MEST, KRT7, ATRNL1, FRZB, UCHL1, GNGT1, IGFBP7, SLIT3, SOX4, SLC1A7, TMOD1, TMEM176B, HMGCS2, RGR, SOD2, TSHZ2, LRP1B, MYOC, CPT1A, MLPH, UNC119, COL11A1, TGFA, ALDH1L1, NXNL1, VIM, EPHX1, PENK, PLXND1, TMT1A, ITGBL1, ELN, HPCAL1, ABCA8, SLCO1A2, ATP10B, MARCKSL1, RDH10, SEL1L3, CPED1, ITIH5, PLA2G5, ASPM, RGS9BP, ASB13, ECRG4, AKAP6, SLC22A6, KCND2, PRKG1, EPPK1, CARNS1, LAMA4, THY1, CRISPLD2, ZFHX4, FAM171A2, SCRIB, TMEM63C, SAG, PDGFRA, TDRD9, SGIP1, TM4SF18, SLC5A5, ASRGL1, IER2, TEX2, ADGRD1, TTR, CD74, SERPINE2, GRID2, CRB2, CCN1, HYAL1, ST3GAL5, SERPING1, PHYHIPL, SCARA5, CA12, NANOS1, CLU, IL33, GRAMD1C, ADAD2, OC90, ADRA2C, TRIB3, TLCD4, IGF2BP2, LRIT1, STC2, FAM107A, VAV3, TMEM72, SERPINA3, ST6GALNAC2, ACSL5, SLC2A12, LRAT, PEBP4, CRY2, PPL, SERPINE3, ADTRP, ITGAV, GLDC, GUCY1A1, IMPG2, STAB1, SLC4A5, DSC3, KCNJ13, DNAH11, C1QA, FXYD3, JCHAIN, RASSF2, NCALD, ANKRD50, AZGP1, PLS1, HSPB8, NDRG2, ACTA2, KCNH5, ABL2, SEMA3A, SLC43A2, HR, GLT1D1, PITX2, TSC22D4, IGFBP6, SLC46A3, PLK2, C1QC, TMEM229B, AIPL1, EHHADH, SACK1B, IMPDH2, RIMS1, CXCR4, SLC39A8, SLC38A2, MYH11, FAXDC2, TTYH2, NR2E1, GPRC5B, MICALL1, UNC5B, SCNN1A, SFRP4, UPK3B, GAP43, TFPI2, RRH, NTRK2, TGM2, TTC9, CACNA1D, SLC30A2, APOD, ENPP5, CFI, SLC6A20, CACNA1H, CNTN4, TANC2, PXDN, KIT, HPD, CELSR1, ALDH2, CHCHD2, ADGRL3, ALDH4A1, TOP2A, MRC2, SLC6A9, SELENBP1, F2RL2, TNFRSF10D, PDIA4, GPC1, FAT1, DCN, NWD1, CHN1, MTHFD2, KIF26B, LSR, TTYH3, ERMN, HSPA5, MKI67, GPAM, SLC13A4, SVOP, SOWAHA, ARHGAP28, HGD, INSYN2B, LCP1, GFAP, KLK11, CDH3, SLC7A10, SERPINB9, ATP1B2, VWF, RAPGEF4, EGF, DAAM2, GALNT13, GNG11, MEX3A, TMEM176A, RLBP1, DEPP1, TUBB3, RPE65, FNIP2, HNF4A, CD14, KIAA1549, SLC16A12, RBP1, EGR1, TMCC2, LEPR, HBB, MGP, ABHD3, NTN1, PFKP, STMN1, PLCL1, FLNC, SLCO1C1, LRATD1, LRIT3, ATP13A4, FMOD, GSTM5, MT1F, PRELP, CHI3L1, INPP5K, RORB, UNC13D, ATP1A2, IGSF3, PRSS33, SLC27A2, FLVCR2, IGDCC4, TTC7A, CLIC6, VIT, FOS, LAMA5, MANF, ROBO2, PPFIA4, PPP1R12B, SYNM, CDK18
Column: mmc2.xlsx-Table_S5-Gene
Caption: analyzed four each of the cRPE and nRPE samples as the controls for iRPE (**Table S1**)  Tables S1–S5. WGBS Statistics, GO Enrichment Analysis of ICs, List of Hyper-DMRs, List of Hypo-DMRs, and List of DEGs

Paper: PMC6829753
